Source: Rummagene, which extracts columns of genes from supplementary tables. Genes are given as human symbols even where the study used another organism, and not in the table's order.

Genes (7): SMAD4, TP53, TERT, PTEN, ARID1A, KRAS, IDH1
Column: 41467_2020_17359_MOESM5_ESM.xlsx-Biliary-AdenoCA-Gene
Caption: gene mutation frequencies, focusing on 165 coding and nine non-coding mutation events14 (Supplementary Data **2**)  Supplementary Data 2

Genes (18): FGFR3, SETD2, HRAS, TP53, ARID1A, STAG2, RB1, NFE2L2, TXNIP, CDKN1A, ATM, ERCC2, ARHGAP35, TSC1, KDM6A, NOTCH1, ELF3, TERT
Column: 41467_2020_17359_MOESM5_ESM.xlsx-Bladder-TCC-Gene
Caption: gene mutation frequencies, focusing on 165 coding and nine non-coding mutation events14 (Supplementary Data **2**)  Supplementary Data 2

Genes (12): TERT, TP53, EGFR, PIK3CA, IDH1, PTPN11, PIK3R1, NF1, RB1, ATRX, PTEN, RPL5
Column: 41467_2020_17359_MOESM5_ESM.xlsx-CNS-GBM-Gene
Caption: gene mutation frequencies, focusing on 165 coding and nine non-coding mutation events14 (Supplementary Data **2**)  Supplementary Data 2

Genes (21): LDB1, KMT2D, PTCH1, FMR1, CTDNEP1, FBXW7, SMARCA4, TCF4, PRKAR1A, PIK3CA, BCOR, TERT, KMT2C, BRPF1, CTNNB1, DDX3X, KDM6A, TBR1, KBTBD4, SMO, TP53
Column: 41467_2020_17359_MOESM5_ESM.xlsx-CNS-Medullo-Gene
Caption: gene mutation frequencies, focusing on 165 coding and nine non-coding mutation events14 (Supplementary Data **2**)  Supplementary Data 2

Genes (6): FUBP1, IDH1, TP53, PTEN, TERT, CIC
Column: 41467_2020_17359_MOESM5_ESM.xlsx-CNS-Oligo-Gene
Caption: gene mutation frequencies, focusing on 165 coding and nine non-coding mutation events14 (Supplementary Data **2**)  Supplementary Data 2

Genes (5): FGFR1, PTPN11, NF1, KRAS, BRAF
Column: 41467_2020_17359_MOESM5_ESM.xlsx-CNS-PiloAstro-Gene
Caption: gene mutation frequencies, focusing on 165 coding and nine non-coding mutation events14 (Supplementary Data **2**)  Supplementary Data 2

Genes (37): PIK3R1, PIK3CA, POLE, MAP2K4, NRAS, PTEN, SMAD2, PMS1, EP300, RAD21, EGFR, TCF7L2, TP53, DCC, ACVR2A, B2M, TBL1XR1, ACVR1B, MSH6, ATM, ARID1A, PMS2, DLC1, PCBP1, AXIN2, MSH2, CTNNB1, BRAF, MLH3, RNF43, APC, SOX9, FBXW7, SMAD4, KRAS, TERT, ZFP36L2
Column: 41467_2020_17359_MOESM5_ESM.xlsx-ColoRect-AdenoCA-Gene
Caption: gene mutation frequencies, focusing on 165 coding and nine non-coding mutation events14 (Supplementary Data **2**)  Supplementary Data 2

Genes (25): TP53, ATM, ATR, SMARCA4, ARID1A, ARID2, FBXW7, ELF3, TGFBR2, APC, CTNNB1, EGFR, CDH1, MAP2K4, BLM, MTOR, KRAS, CDKN2A, PTEN, SMAD4, KMT2C, MAP2K7, SOX9, PIK3CA, SF3B1
Column: 41467_2020_17359_MOESM5_ESM.xlsx-Eso-AdenoCA-Gene
Caption: gene mutation frequencies, focusing on 165 coding and nine non-coding mutation events14 (Supplementary Data **2**)  Supplementary Data 2

Genes (21): EP300, CUL3, HRAS, TP53, CTCF, CDKN2A, PA2G4, B2M, NFE2L2, HLA-A, TERT, ARID2, EPHA2, NOTCH1, ZNF750, CASP8, FAT1, AJUBA, PIK3CA, ARHGAP35, TGFBR2
Column: 41467_2020_17359_MOESM5_ESM.xlsx-Head-SCC-Gene
Caption: gene mutation frequencies, focusing on 165 coding and nine non-coding mutation events14 (Supplementary Data **2**)  Supplementary Data 2

Genes (12): PTEN, MTOR, KDM5C, KMT2C, SETD2, BAP1, ARID1A, ATM, VHL, PBRM1, MET, TERT
Column: 41467_2020_17359_MOESM5_ESM.xlsx-Kidney-RCC-Gene
Caption: gene mutation frequencies, focusing on 165 coding and nine non-coding mutation events14 (Supplementary Data **2**)  Supplementary Data 2

Genes (28): CDKN1A, ALB, CAMK1, RPL5, NFE2L2, APC, CDKN2A, PTEN, TSC1, SETDB1, HNF4A, ACVR2A, EEF1A1, RB1, APOB, BRD7, RPS6KA3, RPL22, RNF34, DYRK1A, KEAP1, BAP1, CTNNB1, TERT, ARID1A, AXIN1, ARID2, TP53
Column: 41467_2020_17359_MOESM5_ESM.xlsx-Liver-HCC-Gene
Caption: gene mutation frequencies, focusing on 165 coding and nine non-coding mutation events14 (Supplementary Data **2**)  Supplementary Data 2

Genes (19): MAP2K1, NF1, TP53, BRAF, RB1, KEAP1, TERT, SMARCA4, EGFR, CDKN2A, U2AF1, DTL, MGA, STK11, ARID1A, KRAS, CTNNB1, RBM10, SETD2
Column: 41467_2020_17359_MOESM5_ESM.xlsx-Lung-AdenoCA-Gene
Caption: gene mutation frequencies, focusing on 165 coding and nine non-coding mutation events14 (Supplementary Data **2**)  Supplementary Data 2

Genes (14): KMT2D, KMT2C, TP53, CDKN2A, FGFR2, RB1, KRAS, NFE2L2, ARID1A, NOTCH1, NF1, PIK3CA, CREBBP, PTEN
Column: 41467_2020_17359_MOESM5_ESM.xlsx-Lung-SCC-Gene
Caption: gene mutation frequencies, focusing on 165 coding and nine non-coding mutation events14 (Supplementary Data **2**)  Supplementary Data 2

Genes (36): B2M, FBXO11, KLHL6, CREBBP, DDX3X, PTEN, SMARCA4, TMSB4X, CCND3, BTG1, RRAGC, PRKCD, TP53, TMEM107, SRSF7, EBF1, STAT6, ARID1A, TNFRSF14, RHOA, RFTN1, GNAI2, GRB2, STAT3, CARD11, CDC50A, GNA13, KMT2D, NFKBIZ, MYD88, FAS, MEF2B, EZH2, TBL1XR1, NFKBIE, HLA-B
Column: 41467_2020_17359_MOESM5_ESM.xlsx-Lymph-BNHL-Gene
Caption: gene mutation frequencies, focusing on 165 coding and nine non-coding mutation events14 (Supplementary Data **2**)  Supplementary Data 2

Genes (19): ASXL1, TERT, BRAF, GPS2, XPO1, CREBBP, TP53, BIRC3, FBXW7, PTPN11, SF3B1, NOTCH1, ZNF292, CHD2, NFKBIE, IRF4, MYD88, ATM, NXF1
Column: 41467_2020_17359_MOESM5_ESM.xlsx-Lymph-CLL-Gene
Caption: gene mutation frequencies, focusing on 165 coding and nine non-coding mutation events14 (Supplementary Data **2**)  Supplementary Data 2

Genes (22): ACVR2A, SF3B1, ACVR1B, PBRM1, CDKN2A, TP53, ATM, RIPK4, TGFBR2, KRAS, KMT2C, ZFP36L2, GNAS, RBM10, PIK3CA, MAP2K4, SETD2, SMAD4, KDM6A, RNF43, ARID1A, BRAF
Column: 41467_2020_17359_MOESM5_ESM.xlsx-Panc-AdenoCA-Gene
Caption: gene mutation frequencies, focusing on 165 coding and nine non-coding mutation events14 (Supplementary Data **2**)  Supplementary Data 2

Genes (6): DYNC1I1, SETD2, DAXX, MEN1, PTEN, ATRX
Column: 41467_2020_17359_MOESM5_ESM.xlsx-Panc-Endocrine-Gene
Caption: gene mutation frequencies, focusing on 165 coding and nine non-coding mutation events14 (Supplementary Data **2**)  Supplementary Data 2

Genes (18): IDH1, PTEN, STK11, TERT, KIT, CDKN2A, TP53, ERCC3, NF1, PIK3CA, ERBB4, PDGFRA, MAP2K1, TRRAP, PPP6C, BRAF, RAC1, NRAS
Column: 41467_2020_17359_MOESM5_ESM.xlsx-Skin-Melanoma-Gene
Caption: gene mutation frequencies, focusing on 165 coding and nine non-coding mutation events14 (Supplementary Data **2**)  Supplementary Data 2

Genes (17): CTNNB1, TP53, SMAD4, RASA1, PIK3R1, RPL22, ARID1A, PLK1, PIK3CA, SMARCA4, RELA, ERBB3, KRAS, PTEN, ACVR2A, APC, RHOA
Column: 41467_2020_17359_MOESM5_ESM.xlsx-Stomach-AdenoCA-Gene
Caption: gene mutation frequencies, focusing on 165 coding and nine non-coding mutation events14 (Supplementary Data **2**)  Supplementary Data 2

Genes (6): NRAS, HRAS, BRAF, TERT, TP53, PPM1D
Column: 41467_2020_17359_MOESM5_ESM.xlsx-Thy-AdenoCA-Gene
Caption: gene mutation frequencies, focusing on 165 coding and nine non-coding mutation events14 (Supplementary Data **2**)  Supplementary Data 2

Paper: PMC7455744
